Paper: PMC8548670
Source: Rummagene, which extracts columns of genes from supplementary tables. Genes are given as human symbols even where the study used another organism, and not in the table's order.

Column: Table_4.xlsx-工作表1-Gene
Caption: However, no mutations in the gene enhancer region associated with SKCM were found ( **Supplementary Table S4**)  Mutations in the enhancer regions of the candidate genes  Click here for additional data file
Genes (896): A2ML1 AADACL2 ABCA2 ABCB5 ABCD1 ACCSL ACER1 ACP3 ACTA1 ACTBL2 ACTL7A ADAD1 ADAD2 ADAM33 ADAM7 ADAMTS1 ADAMTS15 ADAMTS16 ADAMTS2 ADAMTS8 ADAMTSL1 ADCYAP1 ADGRB1 ADGRL3 ADH6 ADIG ADIPOQ ADSS1 AGMO AGR2 AGRP AGT AGXT AHNAK2 AHSG AIPL1 AKR1B10 AKR1C1 AKR1C2 AKR1C3 AKR1C4 AKR1C8 ALOX12 ALOX12B ALOX15 ALOXE3 ALPG AMBP AMHR2 AMZ1 ANGPTL2 ANGPTL5 ANK2 ANKH ANKRD7 ANKRD9 ANKUB1 ANO3 ANO7 ANP32D ANXA13 APCDD1 APCDD1L APOA5 APOBEC1 APOBEC3A APOD AQP12A ARC AREG ARFGEF3 ARG1 ARHGAP4 ARHGAP6 ARHGDIG ARHGEF38 ARL9 ARMC3 ASB10 ASB18 ASB5 ASCL3 ASS1 ASTN2 ATP1B2 ATP1B4 ATP2C2 ATP6V0D2 ATXN3L AZGP1 AZU1 B3GAT1 BAIAP3 BANF2 BARHL1 BBOX1 BICDL2 BLID BPI BPIFB3 BPIFC BRSK2 BSX BTC C10orf67 C11orf87 C12orf71 C14orf180 C16orf78 C1QTNF12 C1QTNF8 C4orf17 C5orf47 C5orf52 C6orf58 C8G C8orf74 CA5A CA8 CACNA1H CALCR CALML3 CALML5 CAMK2B CAMK2N1 CAMSAP3 CAPN9 CAPS CARD18 CATSPER4 CBLN4 CBX6 CCBE1 CCDC171 CCDC27 CCL26 CCN5 CD164L2 CDH15 CDH16 CDH3 CDH4 CDRT15 CELA2B CELA3B CEP170B CES1 CETN1 CFAP61 CHMP4C CHRD CHRNA9 CHST6 CIDEA CIMAP1D CIMIP2A CKB CLDN17 CLDN2 CLDN25 CLDN8 CLEC12B CLEC1B CLEC2A CLOCK CLRN2 CLVS2 CMA1 CMTM2 COBL COL10A1 COL18A1 COL2A1 COL6A1 COL6A2 COL6A3 COL6A5 COL6A6 COL9A3 CPLX1 CPN2 CPNE6 CPNE7 CREB3L2 CRYM CST1 CST9 CST9L CSTL1 CT47A11 CT47B1 CTHRC1 CTRB1 CTSG CXADR CXCL1 CXCL6 CYP2E1 CYP7B1 CYSRT1 DAZ1 DAZ2 DBH DCD DCSTAMP DDI1 DEFA1B DEFA6 DEFB1 DEFB118 DEFB119 DEFB124 DEFB132 DGCR6 DGKI DHRS2 DKK3 DLGAP1 DLGAP2 DMRT2 DNAJC22 DNMT3L DOK5 DOK7 DPP6 DPYS DRC3 DRD5 DSP DUSP8 EDDM3A EDDM3B EHF ELANE ELMOD1 ELOVL7 EMP2 ENDOU ENTHD1 EPDR1 EPGN EPHA5 EPHA8 EPPK1 EPS8L2 EREG ERVFRD-1 ESYT3 EYA2 F9 FABP12 FABP2 FABP4 FABP5 FAM133A FAM135B FAM180A FAM184B FAM217A FAM9C FAR2 FAT1 FBLN5 FCN3 FER1L6 FERD3L FERMT1 FETUB FGF6 FGFBP1 FGG FIBCD1 FOXD4 FOXQ1 FRAS1 FREY1 FRMD1 FSCB FUT3 FUT6 GABRB1 GABRQ GAD2 GAL3ST1 GALNS GALNT18 GALR3 GARIN3 GC GCAT GDF3 GDPD2 GFI1B GFOD1 GFPT2 GFRA2 GFRA4 GGT6 GHRH GHRHR GHSR GLTPD2 GNAL GNG11 GNRH2 GP2 GPC1 GPC4 GPIHBP1 GPR153 GPR78 GPR87 GPRC5A GPT GRHL2 GRIA2 GRIN2B GRP GRXCR1 GSC2 GSDMC GTSF1 GUCY2D GYPB H3-4 HAS3 HBA1 HBA2 HBM HBQ1 HCN1 HCN2 HECW1 HES2 HES5 HEY2 HMX1 HOXA6 HOXA7 HPGD HR HRH3 HS3ST5 HS3ST6 HSPB3 HSPB7 HTR2C HTR3B HTRA3 HYAL4 IGF2 IGF2R IGFBP1 IGSF10 IGSF21 IL1RAP IL1RAPL2 IL20RA IL22RA1 IL25 IMPA2 INPP5J INS-IGF2 INSL4 INSM2 INSYN2A INTS6L IRS4 IRX2 IRX4 IRX6 ISM1 ITGB8 ITIH5 ITPRID1 JPH2 JPH3 KCNA4 KCNG4 KCNK15 KCNT1 KCNV2 KIF1A KIF25 KLHL30 KNDC1 KRT1 KRT2 KRT4 KRT5 KRT6A KRT6B KRT6C KRT7 KRT75 KRT76 KRT77 KRT78 KRT80 KRT84 KRTAP13-2 KRTAP15-1 KRTAP19-1 KRTAP20-2 KRTAP20-4 KRTAP27-1 KRTAP5-1 KRTAP5-2 KRTAP6-3 L1CAM LAMA1 LAMA2 LAMA4 LCN2 LDHAL6A LDLRAD2 LEP LGR4 LIF LMF1 LONRF3 LPA LPL LRAT LRRC15 LRRC30 LRRIQ4 LUZP4 LY6D LYNX1 LYPD2 LYZL1 MAB21L4 MAFF MAGEC3 MAMLD1 MANSC1 MAP7 MAPK8IP2 MASP1 MATN4 MB MBD3L5 MCHR2 MCOLN1 MELTF MFAP5 MGAM MGP MGST1 MIA2 MICAL2 MICU3 MIOX MISP MLC1 MMD2 MMP1 MMP10 MMP27 MMP3 MMP7 MMP8 MNX1 MOGAT3 MOV10L1 MOXD1 MPZL2 MRGPRE MRGPRX3 MRGPRX4 MT1E MT1M MT1X MT2A MTNR1A MUC4 MUC5B MUC7 MUCL1 MYLK3 MYMK MYOM3 NAP1L2 NCMAP NCOA2 NEBL NECTIN1 NELL1 NEU4 NIPAL4 NKAIN3 NKX2-8 NLRP10 NMUR1 NPDC1 NPPB NPVF NPW NPY2R NRK ODF4 OLIG3 OPLAH OPRM1 OR10A3 OR10A4 OR10A5 OR10A6 OR10G3 OR10S1 OR11L1 OR13C2 OR13C5 OR13C8 OR13D1 OR13H1 OR14I1 OR1A1 OR1A2 OR1B1 OR1D2 OR1E2 OR1F1 OR1J1 OR1K1 OR1L1 OR1L3 OR1L4 OR1L6 OR1N1 OR1N2 OR1Q1 OR2AG1 OR2B11 OR2C3 OR2D2 OR2D3 OR2F2 OR2G2 OR2G3 OR2K2 OR2L3 OR2L8 OR2T27 OR2T34 OR4C3 OR4D5 OR4E2 OR4F15 OR4F6 OR4X1 OR4X2 OR52B2 OR52I1 OR52I2 OR52K1 OR52K2 OR52W1 OR56A1 OR56B4 OR5C1 OR5P2 OR5P3 OR6B2 OR6B3 OR6C1 OR6C2 OR6C3 OR6C68 OR6C74 OR6C75 OR6C76 OR6F1 OR6M1 OR6T1 OR6V1 OR8B12 OR8B3 OR8B4 OR8B8 OR8D2 OR8D4 OR8G5 OR9A2 OSGIN1 OTOL1 OVCH1 OVCH2 OVOL2 OXT P2RY1 PADI6 PALM2AKAP2 PAMR1 PANX2 PATE1 PAX7 PBOV1 PCDH7 PCOLCE2 PDCL2 PDIA2 PEDS1-UBE2V1 PERM1 PERP PF4 PF4V1 PFN3 PI15 PI3 PIRT PKD1L1 PKIB PKP3 PLA2G2C PLA2G2F PLEKHG6 PLET1 PLIN4 PLIN5 PLK5 PLLP PLN PLOD3 PLXNB3 PMP2 PNMA5 PON1 PON2 PON3 POU2F3 PPBP PPDPFL PPL PPP1R17 PPP1R3B PPP2R2C PRDM14 PRIMA1 PRKG2 PRLH PRM3 PRND PRODH PROM1 PRR35 PRR4 PRR5-ARHGAP8 PRSS22 PRSS55 PRSS58 PRSS8 PRTN3 PSCA PSMB11 PSPN PTHLH PYDC1 PZP QRFPR RAD21L1 RAET1E RAMP1 RASD1 RASD2 RASGEF1C RASSF10 RAX RBBP8NL RBM46 RBP2 RBPJL RCVRN RFLNB RFPL4B RGS11 RHCE RIMS2 RNASE11 RNASE7 RNASE9 RNF128 RNF208 RNF222 RPL3L RTL3 RTP2 S100P SAA1 SAA2 SAA4 SACK1A SACK1C SACK1F SAG SARDH SCGB1C1 SCIN SCN4B SCNN1A SCRT1 SCUBE2 SEC14L4 SEMA5A SEMG1 SERPINA10 SERPINA11 SERPINA12 SERPINA4 SERPINA6 SERPINB5 SERPIND1 SFN SFTPC SH2D3A SH2D5 SH3BP4 SH3GL2 SHBG SHISAL1 SLC10A6 SLC13A1 SLC13A3 SLC16A10 SLC17A6 SLC22A16 SLC25A23 SLC25A47 SLC26A1 SLC26A4 SLC30A2 SLC34A1 SLC34A2 SLC35E4 SLC38A4 SLC38A8 SLC39A2 SLC44A1 SLC46A2 SLC5A4 SLC6A19 SLC6A2 SLC6A8 SLC7A11 SLC7A13 SLC7A8 SLC9A1 SLC9A3 SLPI SLURP1 SMIM21 SNAI2 SNCB SNED1 SNTG1 SNX12 SNX30 SOAT2 SOBP SOFU1 SORBS2 SORCS2 SOX14 SOX15 SPACA9 SPAG6 SPAM1 SPATA19 SPATA21 SPATA22 SPDYE4 SPHKAP SPO11 SPTLC3 STARD6 STARD8 STEAP4 STK32C STKLD1 STXBP5 SVOPL SYCE1 SYCE1L SYNGR1 SYT10 SYT8 SYTL3 TAAR1 TAAR2 TAAR5 TAAR8 TAAR9 TAFA5 TAS2R39 TAS2R7 TAS2R8 TBC1D24 TBX22 TCERG1L TEKT5 TEX13A TEX44 TF TFAP2A TFDP3 TFPI2 TGIF1 TGM1 TGM3 TH THBS2 THPO TINCR TM4SF19 TM4SF5 TMEM120A TMEM121 TMEM207 TMEM278 TMEM45B TMEM72 TMEM82 TMEM95 TMPRSS11B TMPRSS11D TMPRSS11F TMPRSS13 TMPRSS4 TMPRSS9 TNFAIP2 TNFRSF10D TP53INP2 TP53TG5 TP63 TPD52L3 TPPP TPPP2 TPSD1 TRARG1 TRDN TREH TRHR TRIB3 TRIM29 TRIM67 TRIML1 TRIML2 TRMT9B TRPM8 TRPV3 TTLL8 TUBAL3 TULP4 TXNDC2 TYRP1 UBTFL1 UCMA UCN3 UGT2B10 UGT2B4 UGT8 UMOD UPP1 USH1C USP13 USP2 USP43 USP53 VAT1L VCX VGLL1 VSX1 WDR64 WFDC1 WFDC12 WFDC2 WFDC5 WFIKKN1 WFS1 WNT16 WNT7B WWTR1 XYLT1 ZAN ZBTB16 ZC3H7B ZCCHC13 ZFHX4 ZFP42 ZFPM1 ZNF469 ZNF556 ZNF735 ZNF843 ZNRF4

Column: fonc-11-745384.nxml--Gene_name
Caption: 126 upregulated genes and 416 downregulated genes (p < 0.05) ( Figure 3A and **Table 3**)  DEGs of SKCM (top 10 upregulation and top 10 downregulation according to p-value)EDNRBCRACDC4orf48SLC45A2TUBB4ASOX10BACE2TRIB2PLOD3PRAMETSPAN8SLC27A6MFSD4A-AS1DCDPIPHMGCS2SCGB2A1RERGLKRTAP4-6KRTAP4-9
Genes (19): BACE2 CRACD DCD EDNRB HMGCS2 KRTAP4-6 KRTAP4-9 NICOL1 PIP PLOD3 PRAME RERGL SCGB2A1 SLC27A6 SLC45A2 SOX10 TRIB2 TSPAN8 TUBB4A

Column: Table_3.xlsx-工作表1-Gene_Name
Caption: found that all 10 hub genes had gene mutations in the skin tissue ( **Supplementary Table S3**)  Mutations and related information of the candidate genes  Click here for additional data file
Genes (9): EDNRB GPR143 MIA MLANA PMEL PRAME SLC45A2 SOX10 TYR
